Paper: PMC8093820
Gene lists read by software from the paper's tables and supplementary files (Rummagene). Names were converted to human gene symbols, whatever the organism studied; row order is not kept.

Column: fcell-09-654915.nxml--Protein
Caption: cell fate transitions during early development and several culture systems (Figures 2, 3 and **Table 1**)  Histone and histone chaperone roles in cell fate decisionsH3.1/2CAF-1MCM2H3.3DAXXHIRACENPAHJURPASF1AASF1B
Genes (7): ASF1A, ASF1B, CENPA, DAXX, HIRA, HJURP, MCM2
